Paper: PMC4219345
Gene lists read by software from the paper's tables and supplementary files (Rummagene). Names were converted to human gene symbols, whatever the organism studied; row order is not kept.

Column: 1471-2121-14-52-S4.xlsx-BORIS_6dN-Gene_Symbol
Caption: in hNP1 and 6dN cells, respectively (Additional file 3: Table S1 and Additional file **4**)  Additional file 4: Table S2Probes and transcripts associated with BORIS in hNP1 cells differentiated to neurons over 6 days (6dN)  Click here for file
Genes (710): HTT WDCP CNIH2 RIMS2 MCM6 CENPF EFTUD2 TMT1A ARID1A NAT14 GABBR2 ENO1 PGAP3 NKRF SEC16A ZFYVE26 CWF19L2 RET GNB4 SKIDA1 ZNF816 LRP11 AFP CISH TRPA1 CEP120 TOB2 LNX2 ALDOC H2BC1 TOP3A PLEKHA8 TOR4A ATF7IP ARHGEF39 TCF4 ADAM17 SERGEF PBXIP1 BCAT1 INTS5 B3GALT4 HECA PLS3 ARHGEF12 TPP2 RBMS3 RGS9 ATOH8 ZNF791 USP42 RRM1 RGS13 TUBA1B PMEPA1 ESF1 PLXNA4 CDH12 ZNF710 NUP98 ZFC3H1 BBIP1 TMEM181 ANKRD27 CCDC172 KANSL1L SPTBN1 TRIP10 APC ESYT2 ARPC2 DOP1B IQGAP3 FHAD1 ZNF100 P3H2 SUN5 SEC61A1 MBD1 UNC5A ZNF184 PREX1 ATP6V0A2 GFM1 ERN2 SAPCD2 CXXC1 BRME1 LAMP1 SPTLC2 PROSER3 ZBTB22 CDCA5 NEB LMF2 ANAPC2 TRAFD1 C1GALT1 RNF19B RIN3 CDC42EP1 SLC26A3 LMO7 GYG2 SCAMP2 IPPK SLC45A4 CTNS STX1B TM7SF3 NFKBIB IDE ZNF430 C2orf68 CDCA7 MYH11 PRICKLE1 ZW10 HCN2 CAPRIN1 E2F8 TNFRSF12A PLIN3 PTCH1 EEFSEC KLC1 PCDH17 DDX20 RTL6 IFIH1 PDPR SLC66A1 IGF1R SMARCD1 SENP5 TMEM161A FZR1 SERPINE1 CD84 ZNF628 HAPLN4 CTNNA1 MED26 BRD2 STOX1 TMEM268 ORAI3 ITPR3 ESYT1 EMP1 RRAS2 RABGEF1 MATN3 ZNF395 HERPUD2 RTBDN GCNT1 ITGB6 THOP1 MIER2 ZNF398 ATXN2 CFAP100 CENPO PLA2G6 C5orf34 MYL4 ARRDC1 AHR TANC2 HSPBP1 MCOLN2 CD2AP EIF3A SPIN4 TELO2 HEPH CRB2 TTL PLXND1 HTN1 RANBP17 RAD51 GALNT17 ITPKC RBM15 KIF18B ZFYVE16 VIRMA POGZ GRM1 PLAGL1 ACBD3 DSTYK ZNF281 EMP2 SLC18A1 ZCCHC13 SBK1 NR2F2 CYB5R5 SKA1 MAN1B1 EZR SDC1 IP6K1 DSN1 PTPRM E2F7 USP33 EEPD1 CDK5RAP2 CRYBG2 NUP93 FAM186A SMURF2 RADX TTLL5 IRS1 FKBP15 SOX2 CHERP FAM20C EPB41L2 ATN1 GPC1 CNNM2 HGF SF3B3 NET1 TJP2 JADE1 TIMELESS OR1J4 SPAG5 NDC80 RNF213 CCDC171 PRKD2 ERMP1 FLRT3 ITPR1 SEMA6B KLHL21 SOS1 RNF145 PAX4 ZNRF1 HIF1A ZNF48 DIAPH1 UNC13A LRATD2 CLCC1 ZNF555 N4BP1 FBH1 ABCA3 CAPN1 CALR ACKR5 CDKN1A PI4KB ZNRF4 CXXC5 SASH1 CD86 DDX51 SLC31A1 TK2 CHRNA2 RPA1 MINDY1 CARNMT1 SLC29A2 IL13RA1 SMTN ERO1A CSPG4 DCP1A FANCD2 PRDX2 ZPBP2 POLA2 ARMC7 ZNF280B KIAA1549 AP4B1 CATSPERB CTSB ZC3H10 S100A2 PARVB C1QC TAF1A HLA-F THRB GTSE1 PCNA GPRIN1 MTHFD1L PML INTS4 APLP2 OR1G1 ZNF544 PITPNM2 ORC1 KIAA2013 TRDN NHLRC2 VARS1 TBL1X ZGPAT NRF1 IGF2BP1 NOTCH2 ATG13 CLUL1 SEZ6L2 FZD5 KIF4A ADAT3 PPM1E PYGO2 NSUN6 AAK1 TRIM14 RNF6 GPR180 SHKBP1 GREM1 PTER ZKSCAN5 SMPDL3A ZBTB7A IGF2R HDHD5 HIP1 ZNF35 ZNF282 WDTC1 GLB1L2 TAF3 CPS1 MTR DHRS2 WFS1 L1CAM LY75 RBM42 REXO1 HLA-A LRCH3 VAPB BCL2 CRACD POLR3H ARHGDIB NIPBL SAMD4B ZNF836 KISS1R NCEH1 TRIM62 ASPNAT LPAR1 CHEK2 BNC2 ADAMTS12 CANT1 CLU POLQ ATRN IFT122 GLCE THEM4 ISG20L2 BMP7 ARHGDIA BAIAP2 MOB3C SAC3D1 GNE MATCAP2 ZNF347 LSG1 MID2 ATP6V0A1 DDX46 KANSL1 CST9 SLC16A1 LIG3 FILIP1 SLC35E1 VGLL4 ARMC5 NSUN4 SESTD1 ZNF784 SCARB1 RPH3AL HIRA PNLIPRP2 ANKRD18A MAP4K1 ERAP1 MTSS2 GIGYF2 B4GALT7 ZNF311 IL4R LRP6 TBC1D5 EPHB1 TRMT6 ZNF579 ZNF543 KLF6 TMEM63B FGF2 ADGRB1 NUCKS1 IL9 TMEM17 HDLBP GEMIN4 CADM1 ATP2C1 RNF170 TGFB1 CX3CL1 SAP130 ZNF721 GXYLT1 FGFBP3 KIF26A REEP4 TOP2B TMEM131L CNTNAP4 GRK4 BICD1 SCAF8 DAB2 SESN2 CCNF SLC35D4 CSRP2 STON2 PLS1 FZD10 HACL2 AURKA ZNF419 CNPY3 C6orf47 MEGF10 ZNF572 ADAMTS1 PKP4 DEPP1 CHADL ASTN2 CDC25B DPP9 ZNF839 HACD3 SCARF2 SLIT2 BMP1 LPCAT2 GALNT10 PTGER2 B3GNT6 DIO2 NKAIN4 TNPO2 SYNE2 POU2F2 S100P HPS3 SLC8A1 IL20RB GSE1 CLCA2 SOX11 TULP2 C21orf58 ABHD12 USF2 UNC13C MYO1C CFAP52 C5AR1 KIAA1958 SNX8 AMOTL2 GSPT2 CP NAB2 XPNPEP1 CUL7 NXPE1 H1-10 NOTCH1 IRAK2 MOB3A PFAS UGGT1 DPPA4 SLC27A4 C2orf72 L1TD1 RAB3GAP1 UBE3C B4GALT6 IKZF1 KIF16B SMC2 RAVER1 TANC1 DPYSL5 TICRR SCN1A FBLN1 SF3A2 ATP11A HUNK KMT2A ZNF595 DHX36 PNLIPRP1 UBR3 PGPEP1 CTXN1 MBD5 BTN2A2 GYS1 IBSP ONECUT1 MAP7D3 PAFAH1B1 WDR62 CEP72 FRMD4A COL1A1 PABIR3 WSCD1 MYO1E ZC3HAV1 BRPF1 RTTN CTDSP1 HS3ST3A1 GTF3C1 TOR3A TMEM184B PRKAR2A FAF2 KCTD4 WEE1 TTK IKBKE PANK1 KDSR SNRNP200 ZNFX1 HERC4 ADCY9 SALL4 ELL2 NIBAN1 PLEKHG4B FOXM1 PKMYT1 FOXK2 VANGL1 ZNF106 PI4K2A RNF112 CD276 MEPCE FLOT2 MTF1 MCM10 NPLOC4 TENT4A KDM2B NEO1 SYT11 SWAP70 ERCC5 FANCI RCOR2 TOP2A MAP3K20 WNT5A ITIH5 CRABP1 RTF1 USP19 EMILIN3 GAS2L1 ETS1 DHCR7 NUP155 TNPO3 CDC20 RACGAP1 ZNF792 PSMD1 PTPA TENM2 NDN CDC7 RRAGC TAF5 LRBA GTF3C3 SACK1H TMEM214 ZMYM1 KDM4D GPX8 MKI67 MICALL1 ADCY1 GBGT1 SLC39A3 CCL28 PIGX ZNF79 LMAN2L NAPA NHLRC3 TRIP6 PCSK7 USP14 RPN2 CDC25C ADAM7 MYCBP2 RASAL1 GPR107 PSME4 AKAP3 GAB1 CNP PTPRD ILRUN CEP350 SPATA21 TRHDE GPAA1 SLC16A10 EIF4EBP1 NAF1 PRP4K SET TUBA1A SNRPA SOX4 MEOX2 FBXO33 CALCB MTTP CEP128 ATP7A RBM23 TBC1D1 PHLDA2 FAM222B WDR33 CYB561D1 HSPG2 CNOT3 TULP3 PHLPP1 GLG1 GATA2 RTL3 CDK13 RBPMS RRM2 KCNMB4 OPA1 STK35 STX6 DVL3 AEN GINS2 F11R CYFIP2 SLFN13 ZNF135 KIF13B KLHL42 MTERF1 RAB7A TMEM108 EPB41L4B KPNA1 DDI2 TIPE1 RANBP3 HOXB7 BCAR3 BTBD7

Column: 1471-2121-14-52.nxml--A
Caption: Both the published primers [16] and our own designed with Primer Express **2**  List of primer pairs selected for RT-qPCR confirmation of BORIS associated transcripts in (A) hNP1 an hNP1 cells differentiated to neurons over 6 days (6dN), (B) HEK293T cells over-expressing BORISGeneRNF160TTBK2SKIPCLOAPCBCL2HIP1SOX4APLP2CALRPOU3F1B.CHD8CTBP2CTNNB1FZD5LEF1LRP6TLE1TCF4TCF3WNT5ATBP
Genes (22): APC LTN1 PCLO SKI WNT5A CALR LEF1 TLE1 LRP6 CTBP2 POU3F1 SOX4 CTNNB1 CHD8 TTBK2 APLP2 FZD5 BCL2 HIP1 TBP TCF4 TCF3

Column: 1471-2121-14-52-S3.xlsx-BORIS_hNP1-Gene_Symbol
Caption: less than 0.01 (see Methods). In total, we identified 1097 and 962 probes representing 86**3**  Additional file 3: Table S1Probes and transcripts associated with BORIS in hNP1 cells  Click here for file
Genes (769): NIPBL RBM6 NUFIP1 KBTBD8 KANSL1 CYP11A1 RIMBP2 ZNF668 PIGR PCDHGB6 LRRC28 HUWE1 SCAP DUS2 RASSF7 ANKRD52 PPP1R12A ENTPD4 DIP2B WDR7 UBE4B ZKSCAN2 EMC1 CTDP1 GMEB2 TAF1 EXOC2 USH1G TBL1X LRP10 CACNA1D FLCN MELTF FAM222B MYEF2 IL20RA NMT1 PI4KB CD99L2 SNRNP200 TERF2 PTPRK CASP12 ZNF823 GORASP1 SON HIP1 EYA1 EIF4A2 RTL6 ABHD4 UNKL GOPC IL15 POR PPIL2 CES2 FARS2 SLC38A10 SLC12A3 INSR GOLGA3 CTNNA1 ATP6V0D2 WDR48 PPP1R3B VPS53 TRIM32 TNXB NTN5 ZNF592 INTS9 CEBPA ECHDC2 TTC23 PCLO ZNF180 PPP1R26 ZNF169 CYTH3 NIBAN3 HGH1 SPTBN2 SNX29 ARMC3 DALRD3 PJA1 PLEKHG3 SLC34A1 ACADSB STATH JAG1 IRF2BP1 HIC2 TLE1 ZMYND8 NAP1L2 ELOA PPIL6 F7 TMEM144 EGR4 SNCG MAGED2 AP1B1 SCUBE3 PSD3 TRIM39 KBTBD6 TMEM225 GAB2 BRF1 GPR161 PHKB RNASET2 MED17 MED26 ATF7 YIPF2 GON4L ERC2 SQLE LRP8 NACC1 SOX4 POLR3A ZBTB21 BEND3 OGDH ZBTB5 GIMAP2 ARMH3 TCP1 RNF19B IKZF1 ZNF33A NELFB NUDCD3 TOGARAM1 GPR107 ZNF451 TADA3 JRK NAV2 PDCD11 GLDC RGS12 AP1G1 ARHGAP32 CDIP1 PNMA8A DCAF7 USP9X ZNF438 METTL16 ZNF691 RABGAP1 TSLIG3B PPIP5K1 TYW1 CFAP184 ZNF606 TSPYL1 ZNF182 GATB EDC3 MNT PLCL2 KIAA0319L ATF6 GSK3A DNMT3A SKI ATP9B AGPAT3 TAF9B PCDH11Y CHRM3 TULP4 GRIK1 DGKZ OGA RIMS2 TLE3 FAAP100 NUP214 WDR27 GRINA SAMD1 TMTC2 TNRC6B ZNF574 SF3A2 C2orf81 APMAP SPECC1L TECPR2 SHANK2 ALDH5A1 LARP1 SCAMP4 PARS2 SF3B3 SH3RF1 ARHGEF15 HERC4 PCYOX1 DDX17 POU3F2 NR4A3 ACSM5 TNKS PHF14 RALGAPA1 BTBD2 SFXN5 TOLLIP VANGL1 COPA ELP1 ZNF804A DIPK1C USP42 FYB2 MAFF EZH1 FAT3 NUP133 PDPR GIGYF2 CD44 USP36 ZC3H3 LONRF2 TUBB3 KCTD2 CAMKK2 REEP5 BACE1 FOXP4 SLC6A8 MIEF1 BRD2 IRGQ TPCN1 MEAK7 ARL9 GRK6 FRY OR2L2 EIF2AK1 MACF1 PARD3 DCP1A TTBK2 UBE2Q1 MED13L HIPK2 USP24 USP4 PPP1R21 PLCD4 GPAT4 NOX1 TOB2 NR6A1 TRAFD1 UBE3B EIF4G3 TFCP2 LAMP5 MBD3 KIAA1549L DNAJC16 GFOD1 ZBTB43 CLASP2 TRAPPC2L STRBP NBEA GNPTAB SNX19 MSTO1 CD6 GFM1 CNTNAP5 RRAGC GHDC ADISSP NCKAP5L ZNF263 PNMA8B KYAT3 PHKA2 ARX TTF1 NGFR LARS1 ECPAS NFYA LRPPRC GBF1 TMCO4 CEP164 EHD1 LRBA EPN1 RBM42 RAP1GAP2 SMARCA4 USP31 ZRANB1 POU3F1 RNF40 YEATS2 CDC14B CDH8 RBM12B TOMM70 TTC38 HDAC4 SCFD2 SLX4 BBIP1 FOXA2 DDX1 GTF3C1 TSPAN18 SCRN1 CNNM3 TELO2 ZNF135 DCTN5 LNPEP UBTF ELAVL3 DCAF5 VAMP2 CEBPZ AP2A1 ADORA2A CHST3 CRNKL1 RNF20 TRIM27 FBXO42 ARHGDIA CPS1 MAP1B FAM78A RFX1 CPD WDR35 SLC45A4 CXXC5 DICER1 MANBA PNPLA6 TBC1D32 OGFR KDM3A ATR ZNF579 CTBP2 PAGE4 TAS1R1 GNS SPIDR B3GNT7 SNTB1 SLC2A5 RABGAP1L LIMD2 ZNF442 RERE MAP2 BOP1 TRAPPC9 GLI4 POLR3H ABHD2 ZNF404 MAD1L1 TECTA CRIM1 MAP4 PLEKHB2 PSME4 MAPK8IP3 CHRNG PTPA BIRC6 WDR6 ADH4 RAB11FIP2 TSPAN5 PLPP3 DCTN1 SUPT6H GLG1 ZNF20 AFG2B ERLIN2 TACC2 RAB3GAP1 CRTAP CHD8 CYFIP2 IRF2BP2 NF1 HIVEP2 CD2BP2 DIP2C SPTAN1 MFAP5 CDH2 ZNF48 CLCN4 USP40 PRKCA POLR2A AKAP13 VCPIP1 TMBIM1 NISCH AKT2 RMDN3 FBXO31 DRAXIN MEGF8 CLIP2 HNRNPA1 GPR35 MUC1 SETX TNPO3 CDR2L IFT140 TRIM44 PPM1F CTXN1 MED25 SART3 MCM3AP CENPT ZNF862 XAB2 NR2E1 FOCAD NALF2 FUS SARM1 USP5 SPTBN1 NRDC SOD2 DOCK6 VPS39 CEP68 TTC8 ZNF319 LETM1 NOCT ERCC6 CYB5D1 ZNF18 GOSR1 EDEM3 SIGLEC1 SLC1A4 ACOT11 UBOX5 KDM2A B3GAT3 GIPC1 MXD1 HINT3 ZNF701 PHIP ASXL3 ZNF763 MYH11 HSPA9 C8orf48 TBC1D5 EPB41 GTF3C3 HIF1AN CPLANE1 ARHGAP5 ZFHX2 MAP1S ZER1 UBA1 SERBP1 SYNJ2 NOTCH4 UBE2Z ZNF707 PTCD1 CYP4V2 ARHGAP35 CELF1 CCNY AFG3L2 CYP17A1 PSAP ZNF282 DSPP ARRDC4 CD28 POLRMT MED23 PIK3R3 WDR91 TMEM250 C6orf89 HOXA10 RAB3GAP2 FOXO3 SMARCA2 TRAPPC11 BAZ2A NNMT BMS1 SLAIN2 AQR ZNF81 PTPRG LRP2 ESR2 KMT2C CHMP1A ZNF766 NCDN ZNF771 ZGPAT DNAAF19 CBLB CEP350 VPS18 USP11 ALK CDRT4 CR1L WIZ NSFL1C SAFB IFT70A GIT2 MCL1 CANX NUDT18 TIGD7 NUCB1 CYGB DEXI UBR1 DOLPP1 SIRT3 MEPCE FLNB LUZP1 DDX46 LYSMD1 DCAF16 SPRR4 ZNF136 MIDEAS B3GALT6 MB21D2 LTN1 SEMA4F BRD4 INTS6 ZNF697 RAPGEF2 KATNIP LANCL2 MOB3C IGDCC3 CLEC7A VSTM4 ZNF420 DOCK10 ZNF30 UTP25 CNOT3 SLC66A1 DYNC1H1 INTS5 CTSB ZNF700 CHST11 POLDIP3 SEC16A RABGGTA DYRK3 TRIB1 TXNIP BTBD7 ATG2B MGA NOX3 ZBTB20 ADAMTSL4 ZNF268 LSG1 KIF3B PTGS1 ZNF148 CBL RPS11 MAVS SART1 ERBB2 FEZ2 FKBP15 PRR14L ASMTL NCLN AAK1 TCL1A EPB41L1 EXTL3 VAC14 USP47 ELP3 ENTREP3 MAP1A GPLD1 IPO13 ZNF324 ZNF423 TATDN2 C8orf58 RBM10 IL26 CIC ZNF709 HMGXB3 PDHX PREPL SHANK3 NOP9 SH3BP5 ZNF44 TFIP11 SPART P2RY11 KDM4B XYLT2 TBCD MARCKS CABIN1 TRIP12 PTGR3 PRPF18 ANKFY1 VGLL4 TAB3 HNRNPD ESPN EP400 EGR1 CNTFR PHLDB2 MIER2 SOBP GAPVD1 VPS33B KRT222 GLI2 DHX8 TEAD1 GAK FGF6 TMEM115 ATM EXOC7 STC2 RERG MBD6 ZNF696 HSPG2 SPRN VIP URB1 DDX54 TRPC1 PNMA1 CSDE1 MINDY1 DNAJC27 ANKRD17 SHROOM2 ATP1A4 STXBP1 BMPR1B AP2A2 TBC1D16 FAF2 EPHB1 ZNRF1 THADA PER1 MAGED1 TNPO1 PEX6 CMTM8 TMEM106A PRPF8 CHMP7 CEP41 C6orf47 MMS19 DNAJC11 ALKBH8 DDX18 CHD7 CLN8 SUV39H1 FARP2 PRKCSH AP1S3 DDAH2 DDX24 TUBGCP4 TTC4 NECTIN2 ZNF791 TRAPPC12 SP1 DSTYK MVB12B MPRIP ADGRL3 FCGR2A ZNF337 ALDH4A1 ALMS1 ZBTB7A DENND2B TOMM40L ORAI2 IGF1R TKFC FZR1 ATP5F1A QSOX1 CANT1 AP3D1 EFTUD2 TYW2 ATOSB PIP4K2B PPP1R15A FLNA MTF2 XRCC3 ADIG MOB3A MYBBP1A NUBPL RO60 UBALD1 DHX34 VTI1A DNAJC5

Column: 1471-2121-14-52-S5.xlsx-Sheet1-Transcript_bound_to_BORIS_in_hNP1_and_up-regulated_during_differentiation
Caption: did not correlate with their up- or down regulation during neural differentiation (Additional file **5**)  Additional file 5: Table S3BORIS-associated transcripts up- or down-regulated during neural differentiation  Click here for file
Genes (56): ADGRL3 SOX4 IGDCC3 LANCL2 DRAXIN POU3F1 KDM3A PREPL ESR2 MXD1 EPB41 ZNF823 TNKS RAPGEF2 AAK1 CES2 PJA1 TLE1 PLPP3 SHANK2 TXNIP PIK3R3 ZNF20 ZNF862 FOXP4 JAG1 CBLB GLDC DYNC1H1 TSPAN18 RNF40 ZBTB20 MAP4 PCLO NGFR MNT SNX29 DNAJC27 ZNF606 EYA1 P2RY11 CLCN4 CDH8 ZNF44 EZH1 DIP2C ZNF451 SART3 ZNF709 VPS33B ATOSB EIF4A2 VAMP2 SLC6A8 PNMA1 ZNF697

Column: 1471-2121-14-52-S5.xlsx-Sheet1-Transcript_bound_to_BORIS_in_hNP1_and_down-regulated_during_differentiation
Genes (26): SAMD1 FKBP15 PHLDB2 FLNB CELF1 PLEKHG3 SPTBN1 CRTAP PSME4 PDXK TBL1X PRKCA EFTUD2 ZNF709 NECTIN2 GIT2 CTNNA1 HSPG2 LUZP1 ACOT11 VANGL1 AP1S3 HNRNPD NMT1 TRIM32 POLR3H

Column: 1471-2121-14-52-S5.xlsx-Sheet1-Transcript_bound_to_BORIS_in_6dN_and_up-regulated_during_differentiation
Genes (27): TENM2 ERCC5 MBD1 CRACD SOX4 NAPA POU2F2 SOX11 ZNF419 CNTNAP4 BICD1 NR2F2 AAK1 ATG13 HSPBP1 MBD5 BAIAP2 WNT5A UNC13A NSUN6 KLC1 SYT11 LRP6 ZNF784 NKAIN4 C2orf68 UNC13C

Column: 1471-2121-14-52-S5.xlsx-Sheet1-Transcript_bound_to_BORIS_in_6dN_and_down-regulated_during_differentiation
Genes (184): MCM10 KIF4A HTT CX3CL1 SMC2 GPAA1 TTK TGFB1 APLP2 NPLOC4 DAB2 IDE CEP128 MCM6 POLQ DHCR7 P3H2 BCAR3 CYB5R5 MYO1C ADAMTS1 SAPCD2 CENPO TBC1D1 ESYT2 TM7SF3 WEE1 REEP4 CDK5RAP2 SLC35E1 E2F7 CDC25B TRIP10 ESYT1 TTL PLEKHG4B MAP3K20 RRM1 TOR3A NSUN4 RRM2 CNP EZR EMP1 PLS3 NOTCH2 HDHD5 F11R ERAP1 GNB4 FLOT2 ENO1 ORC1 NUCKS1 GINS2 RAD51 TAF5 NIBAN1 HSPG2 NUP155 CHEK2 SCAMP2 NAB2 TMT1A BMP7 RBMS3 GYG2 NET1 SAC3D1 MTHFD1L SERGEF CENPF MICALL1 SNRPA EMP2 CDKN1A STON2 ZC3HAV1 PCNA HACL2 HDLBP CDC20 CDCA7 IL4R LRATD2 EMILIN3 GXYLT1 TBL1X HUNK EFTUD2 IL13RA1 CDC25C PLAGL1 KIF16B CSRP2 IRS1 ADAMTS12 PRICKLE1 KIF18B MKI67 POLR3H TRIP6 SMTN VAPB WSCD1 SKA1 TTLL5 VANGL1 SPTBN1 FANCD2 TJP2 H1-10 IGF2BP1 AURKA LPAR1 PTER FKBP15 PKP4 PSME4 SLC29A2 GTSE1 BCAT1 JADE1 SWAP70 GPX8 SNX8 KISS1R ABHD12 DHRS2 ARHGEF39 HGF CADM1 C21orf58 RBPMS ATP11A ETS1 RPN2 SPAG5 FGFBP3 PLXND1 TIMELESS HACD3 ZNF395 PLIN3 GEMIN4 RACGAP1 CP TIPE1 CISH UGGT1 EPB41L2 GAS2L1 FOXM1 CALR SLC16A1 GALNT10 TICRR FBLN1 NUP93 PGPEP1 POLA2 GPC1 ASTN2 CDC7 SDC1 LIG3 SCARB1 SLIT2 PHLDA2 DIAPH1 TOP2A TULP3 CCNF CEP72 PA2G4 CTNNA1 NDC80 FANCI EIF4EBP1 COL1A1 E2F8 CDCA5 SEC61A1 RPA1
